Paper: PMC9593712
Source: Rummagene, which extracts columns of genes from supplementary tables. Genes are given as human symbols even where the study used another organism, and not in the table's order.

Column: mmc1.docx-0-A2ML1
Genes (39): AMHR2, ANGPTL4, ADAMTS10, AIP, ACP5, ACBD7, AGL, AKT1, ALMS1, ALPL, AGPAT2, AKR1C3, APOA1, ADAMTS19, ACADVL, AKT2, ADAMTS17, APOB, ACAN, ADAMTS16, ACVR1B, APOE, AAAS, APOC3, ABCG1, AKR1C4, AGRP, APC, ANKRD11, ABCA1, ABCC8, ACVRL1, APOC2, AKR1C2, APOA5, AP2S1, ABCD1, AMH, AIRE

Column: mmc1.docx-0-APPL1
Genes (39): BRSK1, ARMC5, ATP2B3, BCL2L2, BBS7, ARNT2, BMPR2, BBS2, AQP2, BLM, ATG7, BBS12, BBS1, BMP1, ARL6, AVPR2, AR, BMP2, BMPR1B, BBS10, AVP, BLK, BBS4, BRWD1, ATP1A1, ARX, ATR, AXL, ATRIP, BBS9, BMP4, ATM, BBS5, ATRX, BAP1, BMP8B, BRAF, BCL2, BMP15

Column: mmc1.docx-0-BSCL2
Genes (38): CHM, CDKN2B, CASR, CDK2, CCDC8, CDC73, CBS, CITED2, CISD2, CAV1, CETP, BTK, CDON, CDKN1A, CPAP, CBLN1, CAMK1D, CEP19, CCDC141, CDKN1B, CBL, CEP63, CADM1, CDT1, CDC25B, CBX2, CACNA1H, CACNA1D, CIDEC, CEL, CASP8, CITED4, CHD7, CDKN1C, CDC6, CDKN2C, CARTPT, CEP152

Column: mmc1.docx-0-CKS2
Genes (39): COL4A6, DAZL, CYP24A1, CUL3, CTNNB1, DICER1, DKK1, DACH2, DGCR8, CP, CYP19A1, CYP11A1, COMP, DLK1, CRTAP, CYP21A2, CYP11B1, COL2A1, COL9A2, CUL7, CYP1B1, CLCN7, DHCR7, CYP27B1, DIAPH2, CYP26B1, CPEB1, COL9A3, CTSK, CRIPT, DHH, DBH, COL1A1, CREBBP, CYP2R1, COL1A2, CYP11B2, CYP17A1, DHX37

Column: mmc1.docx-0-DMC1
Genes (38): DMRT2, FAM20C, EZH2, EIF2B2, DNAJC15, EBF2, DUSP6, FANCC, DMRT1, DYRK1B, EVC, EGLN1, FBLN2, EP300, EIF2B5, EIF4G2, DUOXA2, EMX2, ENTREP1, EVC2, DMP1, EIF2AK3, EIF4ENIF1, DNA2, ERCC2, FBN1, ERCC1, FANCG, ESR1, ENPP1, FAM111A, DMXL2, DUOX2, FANCL, DNMT3A, DND1, FANCA, EPAS1

Column: mmc1.docx-0-FBN2
Genes (39): FGF23, FOXP3, FLNB, FKBP4, GALNT3, FOXO3, FGF9, FGFR1, GDF9, GCM2, FGD1, FIGLA, FGF17, GCK, GDF5, FRAT1, FOXO1, FKBP10, GATA3, GH1, FLRT3, GATA6, GCG, FGF8, FOXL2, FH, GADD45G, FMR1, FMN2, FGFR2, FEZF1, FGFR3, FOXO4, FBP1, GATA4, FSHR, FST, GDNF, G6PC1

Column: mmc1.docx-0-GHR
Genes (39): GNA11, GLIS3, GPBAR1, GLI2, GLI3, HDAC8, GPR83, GPC3, HESX1, GHSR, GHRH, HABP2, GHRL, HNF1A, GSK3B, GYS2, GPR161, GHRHR, GJA4, GJA1, HNF4A, HHAT, HHIP, GPIHBP1, GPR101, HELQ, HNF1B, HFM1, GPR3, HADH, H6PD, GNRH1, HARS2, HMGA2, GLUD1, GTF2F1, HMGA1, HK3, GNAS

Column: mmc1.docx-1-HPGDS
Genes (37): HSF2, HSD11B2, INSL3, INHBA, IER3IP1, IGF1R, IHH, IRS1, IRS2, HRAS, IGFALS, ANOS1, IGSF10, INS, HSD17B3, IGF2, KCNJ5, IYD, IFITM5, KIF1B, KATNBL1, KATNAL2, INHA, INSR, IRX3, KDM6A, KCNJ11, HSD17B4, HSD11B1, IL17RD, IGF1, IGSF1, HSD3B2, HS6ST1, IKBKB, KATNAL1, INHBB

Column: mmc1.docx-1-KISS1
Genes (39): LRP5, LZTR1, LDLRAP1, MAP2K2, LHX3, MAP3K4, LPL, LHX1, LARS2, KIT, LHX8, LEP, LIPC, LMNA, MAP3K1, KISS1R, MAP4, LHX4, LEPR, KMT2D, LCAT, LEF1, KLF11, P3H1, KLLN, MAP2K1, KLHL3, KL, LHX9, MAMLD1, LIPE, KRAS, LDLR, LMNB2, LTBP3, LGR5, LTBP2, KITLG, LHCGR

Column: mmc1.docx-1-MATN3
Genes (39): MEN1, MCM9, NANOS2, MAX, NFIX, MSX1, NCOA1, NANOS3, MCM4, MECP2, MSH5, NKX2-2, MRAP, MTHFR, NBN, MSH4, NEUROD1, MET, MKKS, MKRN3, NANOS1, NEUROG3, NDUFB3, MLH3, NCOA3, MOS, MEI1, NCOA4, MED12, NCOA2, MCM8, NIN, MC2R, MLH1, NNT, NIPBL, NF1, MC4R, MNX1

Column: mmc1.docx-1-NOBOX
Genes (38): OBSL1, OTUD4, NR3C1, PAX4, PAX8, NRAS, NR5A1, ORC1, NOTCH2, PAPPA2, NR0B1, NPR3, PCK1, ORC4, NR2F2, PCSK1, NSD1, PCSK9, ORC6, PAPPA, OTX2, NPR2, PAX6, PDGFA, PDE11A, NPPC, NSMF, P4HB, PAPSS2, PCNT, NOS3, NRIP1, OLAH, PC, NUP107, OSTM1, PCYT1A, NR0B2

Column: mmc1.docx-1-PDGFB
Genes (39): PLAG1, PLS3, PRLR, POLR3A, PDGFRA, PLK4, POR, POLR3B, PEX7, PITX2, POLD1, PPARG, POU5F1, PRDM1, PPIB, PEX1, PTF1A, PHEX, PRKAR1A, POMC, PTEN, PIK3CA, PGRMC1, PGR, POF1B, PNPLA6, PDX1, PRKACG, PDGFRB, PROP1, POLR3H, PLAGL1, PLIN1, PROK2, POU1F1, PIK3R1, PMS2, PROKR2, PSMC3IP

Column: mmc1.docx-1-PTGDS
Genes (38): RNF216, RASA2, SECISBP2, RBBP8, SDHAF2, RAC1, PTHLH, SDHC, SEMA3E, SCNN1G, SEC24D, SDHA, SCNN1B, RET, PTH1R, SCARB1, PTPN11, SEMA3A, RIT1, RAF1, CAVIN1, SDHB, ROR2, PUM2, RRAS, RAD21, SAMD9, REC8, RSPO2, RNPC3, SEMA7A, RAD51B, SERPINF1, RSPO1, RFX6, SDHD, SCNN1A, PTH

Column: mmc1.docx-1-SERPINH1
Genes (39): SOX10, SOX3, SLC26A4, SMC1A, SOHLH2, SOS1, SMARCE1, SHOX, SLC16A1, SMC3, SOX2, SHOC2, SMC1B, SOS2, SLC34A1, SLC34A3, SLC26A2, SOX7, SGO2, SIX1, SNURF, SLC2A2, SMAD1, SLC16A2, SOST, SHH, SLC37A4, SMAD4, SMAD5, SOHLH1, SIM1, SHANK3, SIRT1, SIX4, SLC5A5, SOCS2, NHERF1, SOX13, SLC19A2

Column: mmc1.docx-2-SOX8
Genes (39): SPINK5, SRA1, STPG1, STAG3, STAT3, SRY, STAR, TGFB3, SYCP2, SYCP3, TDRD1, SP7, STX16, SYCE1, SQSTM1, TACR3, TAF4B, SULT2A1, TG, SPARC, TCF21, STAT5B, TBCE, SPRY4, TAC3, SOX9, TBC1D4, SYCP1, SRD5A2, SPO11, SRD5A1, SRCAP, STRA8, TBX1, TCIRG1, STIM1, SUPT3H, SPR, STK11

Column: mmc1.docx-2-TGFBR3
Genes (39): TP53, TNFRSF11B, USP34, WNK1, THRA, UCP1, TKT, TTC8, TRPS1, TOP3B, WDR11, UBE3A, WNT3A, THRB, WNT9B, WNK4, WRN, TSHB, WNT5A, TMEM38B, TRIM37, VDR, WFS1, TPO, TIAL1, TSHR, UCP3, USP9X, TRIM32, TNFRSF11A, WNT1, TRIP13, VPS13B, WNT4, UCP2, VHL, UBR2, TMEM127, UBB

Column: mmc1.docx-2-WT1
Genes (9): XRCC4, WWOX, ZMPSTE24, XPNPEP2, ZFX, ZBTB20, ZGLP1, ZFPM2, ZFP57
